Paper: PMC5261017
Source: Rummagene, which extracts columns of genes from supplementary tables. Genes are given as human symbols even where the study used another organism, and not in the table's order.

Column: cddis2016420a.nxml--Gene_symbol
Caption: subjected to LC-ESI MS/MS (Figure 1a). This approach rendered a list of 56 proteins (**Table 1**)  List of HO-1-interacting proteins identified by MS/MS analysisAHCTF1AHSGANXA2ARNTL2ASPHATP4AC5ORF27CBX1CBX3CCDC73CMYA5DDB1EEF1A1EEF2EIF3HFTSJ3GSNHMGA1HO-1HSPB1JSRP1KHSRPLASP1MATR3MEGF10MKLN1MKLP-1MX1NAP1L1NOA1NPM1NT5C2PALMDPDCD5PDX2PURARAI14RCC1RPA1RPSA1S100A6BPSFRS3SIPA1L1SLC12A7SPASTSPATA7SQSTM1TCEB3CL2TESTHRAP3TIMM44TMOD3TOP1TRIM28ZC3HAV1ZNF589
Genes (52): MATR3 KHSRP EEF2 DDB1 SIPA1L1 SQSTM1 TMOD3 NAP1L1 RPA1 SPAST SPATA7 TRIM28 GSN RAI14 LASP1 NOA1 ATP4A MX1 MEGF10 TOP1 BMAL2 TES KIF23 THRAP3 NPM1 PALMD PURA EEF1A1 CMYA5 ANXA2 EIF3H MKLN1 ZNF589 JSRP1 AHCTF1 CBX1 HSPB1 ASPH SLC12A7 ZC3HAV1 RCC1 CCDC73 PDCD5 TIMM44 CBX3 AHSG FTSJ3 HMOX1 HMGA1 CACYBP SRSF3 NT5C2
